Paper: PMC6081214
Gene lists read by software from the paper's tables and supplementary files (Rummagene). Names were converted to human gene symbols, whatever the organism studied; row order is not kept.

Column: MGG3-6-653.nxml--Gene
Caption: were identified with percent coverage, mean, and median read depths for S61 of 99%, 17**2**  Nonsynonymous variants coinciding with hearing loss‐related genesGTBDP1CCDC50COCHCOL2A1COL4A4COL9A1DCDC2HSD17B4LOXHD1MYO3APCDH15SERPINB6SLC22A4TBC1D24TMTC2TNCWFS1
Genes (17): BDP1 CCDC50 COCH COL2A1 COL4A4 COL9A1 DCDC2 HSD17B4 LOXHD1 MYO3A PCDH15 SERPINB6 SLC22A4 TBC1D24 TMTC2 TNC WFS1
